Paper: PMC9127417
Source: Rummagene, which extracts columns of genes from supplementary tables. Genes are given as human symbols even where the study used another organism, and not in the table's order.

Column: Table_1.xlsx-Table_S1-Unnamed_1; Table_1.xlsx-Table_S1-Unnamed_3
Caption: identified as AGs via leading edge analysis of the above 7 gene sets ( **Table S1**)  Click here for additional data file
Genes (134): ABL1, ADA, ADM, AGER, AKT1, AKT3, AMH, APAF1, APEX1, APP, ATP2B1, ATR, AURKB, B2M, BAK1, BCL2L12, BGLAP, BMAL1, BRCA2, C1QA, CACYBP, CALR, CARM1, CASP2, CCL11, CD68, CDK6, CDKN2A, CGAS, CHEK1, CHEK2, CISD2, CLDN1, CNP, COL4A2, CREB1, CTC1, CTSC, DKK1, DNAJA3, DNMT3A, EEF1E1, EIF2S1, EPO, ERCC2, FBXO4, FBXO5, FOXM1, FZR1, GBA1, GLRX2, GNAO1, GNRH1, GRB2, GSK3A, GSS, H2AX, HLA-G, HMGA1, HMGA2, HRAS, HTRA2, ICAM1, IGFBP2, IL15, ING2, IRAK1, ITGB2, KIR2DL4, KMO, KRT14, KYNU, LIMS1, LONP1, LOXL2, LRP1, MAP2K1, MAPK1, MAPKAPK5, MBD3, MIF, MSH2, MSH6, MTOR, NAPEPLD, NEK6, NFKB2, NOX4, NPM1, NR5A1, NSMCE2, NUAK1, NUDT1, NUP62, OGG1, OPA1, PAWR, PAX5, PDGFRB, PDX1, PICALM, PML, PNPT1, POLG, PPP1R9B, PRKDC, PRNP, PSEN1, RAD54B, RAD54L, RBL1, RELA, RPN2, RSL1D1, SERPINE1, SIN3A, SMC6, SOD1, SPI1, SREBF1, TBX2, TERF2, TERT, TGFB3, TNFRSF1B, TP63, TPRA1, TRPC6, TYMS, VASH1, WRN, YBX1, ZMPSTE24, ZNF354A
